Source: Rummagene, which extracts columns of genes from supplementary tables. Genes are given as human symbols even where the study used another organism, and not in the table's order.

Genes (7): CD14 FCGR3B ITGB2 PLAUR SELL SELPLG SPN
Column: 1471-2172-4-3.nxml--Antibody
Caption: Several other cell adhesion molecules on neutrophils were examined (Table **1**)  Effects of feG on the binding of antibodies to cell adhesion and associated molecules in PAF-stimulated cellsCD11aCD11bCD11cCD14CD16bCD18CD43CD62LCD87CD162

Paper: PMC152650
